Paper: PMC7772308
Source: Rummagene, which extracts columns of genes from supplementary tables. Genes are given as human symbols even where the study used another organism, and not in the table's order.

Column: bmjopen-2020-039118.nxml--Phenotype
Genes (7): CD14 CD19 CD34 ITGA2B PECAM1 PROM1 PTPRC
